Source: Rummagene, which extracts columns of genes from supplementary tables. Genes are given as human symbols even where the study used another organism, and not in the table's order.

Genes (944): TUBB2A AGPAT3 SYNJ2 NR4A2 SUOX KIF11 CD320 PLEKHF2 CLSTN1 AMN1 PLLP RAB3GAP2 CCL25 PLA2G12B DNAJB6 MOCS1 ATXN2 RASSF10 NEDD9 PHF13 BSDC1 SYF2 JARID2 GPX5 TSSC4 THOC2 QSOX1 KLF16 PSMG4 AQP9 FAM89A NFIA HS6ST1 DRAM1 IL10 EBLN2 B3GNT2 ZNF689 TMEM176B IER5 EPS15 TLE3 FTH1 PER1 IFNAR1 PTTG1IP KCMF1 ATP2A2 SP1 CNN1 HOOK2 FMNL1 SNX33 F11R FCGR3B UCP2 CNTNAP2 COX20 HMGN4 JMJD1C ZNF683 LTBP4 DNAJB1 DUSP8 CD46 TRIM7 MESP1 PTPN1 MGAT1 C5AR1 CDC42EP1 LRRC10 TSPAN5 ARID5B HLA-E DNAJC22 LAPTM5 ACTB ACSM6 ALDH1A2 TCEANC ARF1 GOLGA4 COCH CHAC1 UBALD1 NEU1 TOB1 VWA5A TIPE1 ACER2 KIFBP C7orf33 SELENOP RNF223 SYPL1 PIK3CD PTPRJ RNF182 TBC1D7 ZNF77 GPR3 ADGRF1 H4C8 IGF2BP1 SRSF11 C11orf24 H2AC15 PRXL2C PEX5 CDC42SE2 RAD23B SH2B3 ELOVL5 ZNF804B PPCDC INSIG1 ISL2 DCP1A COMMD7 TMEM87B FOXN2 FAM76B EVA1C REPIN1 GSE1 HPCAL4 SPMIP2 CHD8 RTP4 MBOAT1 PAIP2 RAP2B H2BC11 CSTB ELFN1 OXTR RC3H1 DAGLB FAT1 ZNF692 OR2V2 EEF1A1 PLAC8L1 PTPRF PRMT2IP DCTD PROC CUL1 OR1J1 ZNF205 SHC4 FAM8A1 PARD6B GNL3L DUS3L MSI1 SECTM1 HES7 C16orf54 ACTG1 BST2 IDH2 SSBP2 CLK1 UQCC6 UQCR10 THUMPD1 PIK3C2A HNRNPA3 OR2AT4 STC2 TMEM191C SSBP4 RAMP3 CCDC91 WSB1 ZFP36L1 ZNF148 TRMO GALNT5 NXF3 LRP2 KAT2B RAD51AP2 HNRNPF FCGR2A SOSTDC1 C6orf52 SLC37A3 NLRP2 MPZL1 UCK2 ID3 ENO1 FKBPL PIGV EGR1 NUMBL ADAMTSL4 UPF3A PDP2 RANBP3L GRAMD4 NUDT5 ST3GAL4 OTUD4 LIPC TRIM69 BPTF RNASE12 PPIA NPPB MADCAM1 SSBP3 C19orf25 ADAMTS9 SIGLEC6 ENSA H3-3A PICALM GRIN1 CHD6 ASH2L ITGA2B CDR2L PRAM1 CTSB ELOVL6 MCU RIC3 ARL17A NABP1 PIK3R3 GNGT2 VAPA HIVEP1 TEDDM1 MATN4 TNK2 C20orf144 SIRT4 CDC7 EEIG2 ALDOB BIRC2 EXOSC9 KIFAP3 SNX9 BCAT1 GPX6 COL9A1 CWC27 MNDA ZNF184 LHFPL2 H4C2 SLC27A1 H1-3 ZNF81 GDF15 PTP4A2 PTGFRN RELN SLURP1 WDR1 TXLNG TMEM270 PIK3CB PTPN23 MSANTD3 SLC30A1 HSD11B1L SURF6 RARRES1 HYCC1 NENF TAB2 CLTCL1 ANKRD28 SMCO1 C6orf62 KIAA2013 LRRC8D TMIGD1 NET1 HSD17B4 ACTR2 OR4D9 CSRP1 ST8SIA6 GRAPL PPP1R15A H4C11 PCED1B ZSCAN23 THEMIS2 CDH16 PSKH2 THRB IGF2BP3 CLDN9 FRS3 DYRK1A MIER3 TMEM200B ZNF395 ARL4A H4C4 RTP3 CLSPN ESYT1 OAZ1 SLC4A1 KIF5B CDC42BPA FBXO5 CHI3L2 KLHL27 RRAGC DUSP14 AHCY LDLRAD1 GMPR LBH ZNF786 FBRS HNRNPA2B1 PARP16 SACK1A SNTB2 DUS1L ZNF778 ZDHHC8 ESYT2 GLIS1 ATP6V1F PRKAB1 SNAI1 AMER3 SDC3 HMGCL TPTE LBR TFAP2B CNTF KLF9 CCT8L2 SLC19A1 KCTD13 PTPRH PLPP2 ABO RLF LTF RNF130 SEMA4A EIF1 GSTP1 PARK7 NAB2 NKAIN1 TRIM25 GLDC RPS16 NR2F2 RPS6KC1 SLC17A7 CAP1 RCSD1 FOXJ2 COTL1 SLC3A2 MPND TMTC2 EDARADD AAAS TMEM263 GUK1 FLYWCH1 TM4SF19 XCR1 GADD45A TCF3 RAB31 GLYAT CFAP70 GBX1 RREB1 MCHR1 ZFAT LIF GPD2 PP2D1 PCDH1 CD70 ZNF629 TRA2B CD34 MAPKAPK2 NANS SMIM3 RPL37A CDK18 DDR1 WAS RGS12 STT3B KDM4C KRT8 SLC25A37 HVCN1 GRHPR IRF1 CCDC83 HBE1 SPATS2 MTMR14 PLEKHH3 GOLIM4 CFAP126 CELF5 SARAF VMA22 IRF2BP2 PIM1 HSD17B12 ATF7IP2 CCM2 CIDEC UGT2B10 N4BP3 TLK1 NFASC KRT80 SSR1 PHLDA2 VNN2 MAP3K14 OR51B4 ZMYM4 TCF4 GCNT2 RNF4 TMEM242 H1-1 MCAM EDN2 KIF2A RFX2 DNAJB11 LOC728743 PSMA3 NPL RBFOX2 ABT1 FCHSD2 MUC20 YTHDF2 VPS13D UBE2S ZNF800 WEE1 TRIM55 PRR14 WNT11 EPB41 TUBB4A OR11G2 SNAPC4 PTGIS ACKR5 KLF4 KRT78 TRANK1 OR10AD1 PIK3CG SRPK2 IFNL2 CALML6 SUMO3 CCDC88B SYDE2 SGCA COXFA4 TAL2 CELSR2 CAPN13 BDH1 IRGC CREB3L1 ADCYAP1 OR52N2 SPOCD1 IL23A WASL SKIDA1 PEX39 CCDC6 EEF2K PRSS16 MOG MT1X PAAF1 SEMA6B HSPA13 CHST2 SPRR2A NSFL1C OR2C1 ASAH2 GAPVD1 WDR18 MKNK2 IFNGR2 USO1 NEK2 ZFAND3 SP6 MAP2K3 SMIM30 IPO7 ANKRD46 LMO2 ZFYVE1 NECTIN1 SPC24 MCEE TRAPPC9 AMPD2 SCAF11 AVPR2 DNAJC12 NAMPT PRKD3 ATXN2L ARL15 MDGA1 USP36 ANO10 TCP10L CISH SLC45A3 DAND5 ADTRP KLF6 CHD7 ATF3 DNAJB12 ZC3HAV1 DDX43 HSBP1 MRPL15 GCLC KEAP1 CBS SMARCC2 GRB7 CLDN24 RD3 PSMB1 CRADD H2AC6 SFRP5 STK40 TRIM33 IYD SNX14 LOC102725191 DNAJA2 IRAK2 ETV3 MDM4 ZNF777 CAV2 FAM181B SERTAD2 TFCP2L1 ZNF627 COX7C HECW1 MRPL48 SNX27 AGPAT2 CD55 RAN GGTLC2 MT1HL1 CTPS1 ANP32B NFYB DIPK2A TFG SRSF4 NPAS1 EIF4E USP6NL MLPH PRP4K OTUD3 MYBL2 RAB29 HERPUD1 CCDC71L TMEM114 HTRA3 SEPHS1 RGS9 OR10V1 ZNF343 PRPH NPTX1 DYNC2I1 FAM161A VEGFA FOSB BBC3 SPDEF SRRM3 SERINC5 SOX6 RNF225 KMT2D FGFR3 IL36A CSF2 DYRK3 IL20 ANKLE2 XPR1 PIGZ SERTAD1 ATP5MC2 KLHDC7A ZNF273 MYL10 CRYBA4 EPOP RFX7 ASAP2 KIF13A FOS RNPEPL1 LRRC37A3 CXXC5 CCNL1 PRKAA1 CEACAM5 RTF1 FGF1 TRIM24 GDF11 SLC23A2 CDKN2C GLOD5 BCKDK MICALL2 PHC1 HAAO MAB21L3 RBM15 SUSD1 INPPL1 CLPB NEMF ERCC1 NADK HMOX1 AURKAIP1 XPO1 RNF144A OSCP1 ACVR1 CLDN14 FBN3 KRABD3 ARHGDIA SMARCD3 TUBB8 DDIT4 TRIM67 ALOX5AP WSCD2 WIPF3 SAGE1 SLC19A2 RNF19B ZC3HAV1L KCNE2 NMS TOM1L1 AGO3 PRDM8 CDK13 SOS1 TRIM29 LDLRAP1 ANKRD53 WDR74 LASP1 SERBP1 RPL38 RASGEF1B IL15 ANKRD55 MTFR2 POM121L2 CHAF1B GRPEL1 PATL1 GOLGA8B SETMAR ASIC4 CPA2 URI1 RAB11A PDHX SNX10 STING1 MBD6 ATXN3 ACHE ECHDC3 FBRSL1 PRDM7 ZNF775 NDUFAB1 EPHB4 TNRC6C SOCS1 TGIF1 MYOZ1 CHN1 KRTAP5-6 SCARB1 GORASP2 CSNK1A1 SUCO DNAJA3 AZIN1 SEC24C CDH23 ITGB1 TMCO2 MYL6B TNIK CFAP144 CBFA2T3 ZNF347 OR2B6 CTDSP2 RBSN PAQR7 MBNL1 HSPA6 H2AC14 NPY4R METTL2B SLFN14 DNAAF10 DCAKD BAHCC1 TADA1 HS3ST6 SPACDR SEMA3D FBXO11 GRAP BOLA3 BBS12 ABTB2 TENT4A HOXC8 KAZN CTNNA3 FAM110A FH GPX3 ALDH1A1 RAB4A TNRC18 GNAZ OR6S1 HES4 ZNF322 PDSS1 BAMBI PLXDC1 SERTAD3 LRP12 KDM8 PSKH1 SPTB GC STX11 WNT4 NAPSA BTN3A2 RGS18 RPN1 SSTR4 CLPX MTDH DLD ILF2 GPR161 NPAS4 SCN4B RBM38 CD59 DHRS9 ZSWIM9 CLRN1 GADD45B RGPD1 MTPN ZNF280B GABRR2 ZNF648 ASPHD2 PLPPR3 TUBA1A ZNF846 GP6 H1-2 FCGR3A ARL8B SSMEM1 SLC26A3 IGLL5 RPL23 PSEN2 MSI2 PTMA CMBL USP34 DMXL2 ASIC1 PLEKHG2 METTL4 TMEM167B WIPI2 ZRANB1 OR1F1 RNH1 BCOR PABPN1 BTG2 NAF1 MYLIP EBLN1 NTMT1 VPREB1 CABCOCO1 CHST5 GYPC PLVAP HSPB1 RS1 UBE2H COBL SF3A3 SMIM12 GPR37L1 RUMY2 MED13 RTN4 PLCG2 SPMIP3 SLC6A9 CRCP RPL9 DENND4A TOR1AIP1 KRAS SREBF1 H1-0 NDUFV2 RPS6KA1 UBE2I ADAMTSL5 EDA2R TMEM40 MMP14 SKI TFRC OPN1SW PDIK1L GOLGA6L7 SLC5A11 PHF21A MORF4L1 YPEL2 ATAD3A ANXA9 LYZL2 HSP90AB1 ACBD3 FAM171A1 CIBAR2 MSRB2 TRIM71 TUBB2B ZBTB38 RHOBTB3 DCAF5 HHIPL2 PRSS22 SLAIN2 SPRY1 OR9A2 KIF2C GIGYF1 PGRMC2 KRT19 TEF ELF4 UQCRHL ZKSCAN7 ZBTB8B PRELID2 PRKAR2B HMGN2 CYTL1 ZBTB35 SASH1 BCL9L NCOA1 PUM1 SNX6 ZBTB7B RESF1 CPN2 ZFP90 ZNF385C USP45 NEURL4 OR2B2 PPDPF CRISP1 HHEX ZFPM2 COX4I2 DRC1
Column: pone.0193126.s001.xlsx-NF90_NF110_intergenic-Gene_Name

Genes (1727): JMJD1C LHPP NHSL3 IQSEC1 ZNF367 ASIC2 SCAF1 OPN3 COX6A1 PDCL UBXN4 CR1 ABHD5 GALT CBFB HJV PGBD2 HDAC1 PRMT3 PARVB UQCRH ECE1 AP3S2 PSMB4 EPRS1 BCOR TAF11 MARS1 TBC1D14 CLK4 TRPS1 DPEP2 UQCC1 CDK1 CYBRD1 CORO1C PCIF1 C11orf24 SCARF2 CFAP276 UAP1 CCNF TMED1 HSF5 HSP90AB1 H2AX CEP68 GOLGA1 HEXIM2 XRCC5 PAFAH1B1 TUBA1B ACSF3 DHX35 PTS LATS1 CTNNB1 HMGXB4 CENPS-CORT PHIP FAM241B ZNF564 KCNMB3 JARID2 ACTR1B PFN3 NFIB LRRC4B ZFAND3 LONP1 RNF149 ADIG LRP2BP TTC33 SREBF1 SMIM13 MYDGF AARS1 CPOX DCXR EGR1 USP33 SLC3A2 C12orf57 PSMD14 PNRC1 DDX21 RAP1GAP TENT5C UNC119B SLC6A8 ZFYVE16 METTL22 RIPOR1 B3GALNT2 PIP5K1C FLNC AVL9 ZNF837 WDR64 PCDH1 RAI14 PBLD ABI1 CLUL1 YWHAB ORAI3 NDUFV3 RANBP9 PIP4K2A CDC16 DEDD2 BHLHA15 TRRAP CDHR2 COPZ1 CCDC28B NCOA4 GATAD2A KIF9 XPO6 RAC1 VAPA ACTG1 ST3GAL2 HRC MASP2 PFKFB3 ANGEL1 PRR14 PNMA8B POMGNT2 RARG SERPIND1 KHDRBS1 APPL2 CASP6 SHLD1 ATXN7L2 LSM4 SGSM3 CHST11 ATF1 AKAP8L PUM2 DNAAF3 TNFSF4 NT5DC1 HP1BP3 ATP6V1H NIBAN1 DHX9 P3H3 EIF3D SEMA4C SCMH1 SCGB3A1 HEXD PABPC1 PTCH2 RSU1 DAPP1 CHST3 NOD1 SHROOM1 TMEM192 PPM1H SLC2A3 ZDHHC8 CCDC91 COXFA4L2 ARID3B STXBP5 ZNF775 SERINC3 BUB1B SLC25A37 TMED5 ESYT1 UBR5 METTL5 SDF4 ZP3 ASAH2 WDR70 RASGEF1A GOSR2 MAPK1 ELL ST3GAL1 BNIP3L ACAP3 TTL GCN1 GFI1 ARL14EP NEU1 ZCCHC8 SAMSN1 C2 MFSD2B ZNF276 GGA3 NCOR2 ASAH1 NCR3LG1 NQO2 HBP1 OSGIN1 SH3GL1 RPS6KC1 MOB1B DERL1 ZC3H4 NUDT1 SPR RIPOR3 ZNF443 NAMPT DPYS RAD17 KCNS1 NRXN2 PTPA ALOX5 RNH1 CDC42 CANX PEX6 TARDBP RRP8 HSPA9 MMS22L P2RY11 CD55 DENND4A AKR1A1 DOK4 FZR1 ENSA YWHAQ TBXAS1 SULT2B1 MAB21L2 KIAA0319L WDR41 ORC1 ERV3-1 FLNA ELF2 GRHL3 NUDT8 H4C9 IQGAP1 MYL6 CUX1 ST8SIA6 CIAO1 CCAR2 CD37 KLHDC10 RBM20 ROCK2 ST6GAL1 THNSL1 NFX1 COL4A5 PDLIM2 ZMYND11 NUB1 ID3 DBP TPK1 GRHPR PFN1 DNAJB11 ASF1A CLIP1 DDX5 NPAS4 PPP1R14D SRSF10 AMN1 GPC5 NRCAM CDCP1 CEP192 TRIM24 MYL4 RDX ME2 OMA1 NTAN1 TMPPE CABCOCO1 TSHZ2 ACTR2 RNF216 HMG20B GOLGA3 RNF24 RPL27A MXD1 LIMD2 ACTB HAGH ZSCAN25 CEBPB YBEY MED15 PKIG SERTAD1 PSAP SOD1 FAAP20 KANSL2 HNRNPA2B1 C1orf216 MEIG1 CASP9 MIIP LYL1 RTN3 CCT5 MTHFD2 USO1 CHD1L PRIMPOL LY6G5C SFMBT2 SH3GL3 SDCCAG8 RPS24 PLAAT2 NSD1 MARCHF2 SNRNP200 LAMTOR4 SCN10A KRT8 SGTA XKR8 SLC2A1 DPY19L4 PARL ZNF678 ANO10 TEX14 SGMS1 DBT ALDH4A1 PRC1 ENOSF1 GTF2A1L MED17 LDLR SELENOT KEAP1 ABCB8 MED18 CHCHD3 IL33R DCTN2 TANK CREBBP POLI ARPC5 PDXDC1 VWDE KGD4 PKHD1L1 SIRT1 CCDC34 KIF17 ITSN1 JAK1 ZNF253 MTFR1 CSTPP1 TTC23L CAND2 AASDH SCYL3 EEF1A1 CAP1 GMCL1 OTUB1 UBE3A ATF7IP2 ATG9B RSRP1 KIAA1958 SEPTIN11 CNST SCAF8 ARPC1B MND1 TSC22D4 EPS15 INO80 TRIT1 CMBL SLC35A1 GMPR TEX10 PRDM11 FCRLB LTBP4 AP2A1 GYPC OGDH TPX2 RMC1 PRPF19 RHAG PYGL ARHGEF37 DNAJB2 MCF2L2 COX4I2 CAST PRR13 HSP90AA1 PSMA1 DNLZ MRPS14 VSIG10L STAM2 EPB41 ING3 BMPR1B COG7 MR1 LARGE2 SERTAD2 CALCOCO2 GTPBP1 HK2 NHP2 TRPM4 RTN2 CBX4 TAOK3 NIPAL3 NPRL3 U2AF1 TALDO1 CDC42BPA ABCD3 TRAPPC10 LHX6 TRIM4 MPG TADA1 MNMIP1 HMGCL FCHO1 CEP20 HERC3 COMTD1 EIF3E NASP EIF4A1 AGPAT4 TLK1 ZFPM1 PLN CREB1 CHRAC1 PSMD12 PTPN18 MCCD1 PDE4A KAT6B PPP4R1 GUK1 MTHFR KAZN RUNX1 HNRNPF SFPQ SPMAP2L TRAF4 PRMT1 STRIP1 TRIM54 RPL39 JUP LNPK ZNF616 DYNLRB1 TMC6 ZFTA ANKRD11 ZSCAN20 LUC7L2 MGAT1 DPF2 GSG1L KLHL21 CPLANE2 CCDC106 TRA2B ZMYM1 SQSTM1 AP4S1 ADGRF3 BSG TMEM131 TSPAN7 UBE2A PPFIA3 TMEM244 TRAPPC9 LRRC8E PANX1 SEM1 STX12 PRAM1 NR3C1 STAU2 SRSF4 MAP3K20 SNAP29 ZNF335 CD53 QSER1 PIN1 SCD AADACL2 ERAP1 ZNF587 TRA2A CFH XPO7 EEF1G USP15 KDELR1 TMEM92 CPSF4L BPGM RPL41 PPM1D TP53BP2 IMPDH2 ELAC1 SRBD1 TOR1AIP2 DRAXIN TAF1C DDX39A ZBTB6 EEF1AKMT1 TMCO2 RTN4 UBE2D2 HINT1 SLC29A1 RHBDF1 PDCD2L ICAM5 FAM117A AKAP19 LMNB1 TUT1 CCAR1 CNOT12 REEP3 SETD5 SH2D3C C1orf159 ATP2B4 KLK15 KHDC4 SMTN CR1L SHF TRIP4 E2F3 GAPVD1 REX1BD REEP5 FYB1 POLD4 ZNF274 ACYP2 RBM26 SRSF11 CC2D2B COL23A1 FURIN EGFL7 CEP85 LUZP1 ARVCF ERMN STK35 EDEM1 KPNA5 CLDN5 TMEM209 PYM1 MRPS27 REV3L DLD DALRD3 TPGS1 PARP1 HTRA3 ZNF611 PDAP1 SCGN GOSR1 DHX30 YTHDF2 ELP6 TNFRSF1B IPCEF1 CAPRIN1 SSBP3 PPIA GUCA1A EEF2K EXOSC2 POMK NCAPH NAA16 SEC22B FAM8A1 SUMF1 RAB1B CNIH3 BTG2 UFD1 PPP1R15A ETF1 PEX7 VAC14 ITSN2 ZNF862 SDR39U1 IMMP2L EXOC6B GARS1 FKBP5 VGLL4 NDUFB5 YOD1 ELOA CAPZA1 RHBDL2 CLPTM1 HSP90B1 MAPKBP1 PSMD11 ACBD6 NME2 BPHL SCYL1 ZDHHC13 GALK2 ZNF442 MAPKAP1 STAT2 LRGUK ITM2B MAPK14 DNAJB6 CEBPE SNRNP48 SPG11 MPZL1 HINT2 TXNDC12 YAE1 SLC25A36 LAPTM4B MCM6 SELENOP CEP350 MYO7A SPC25 RBM39 SON RNF4 CCDC22 FADS1 ZMYM6 CDK6 OSBPL9 RPL18A RPS13 LRP8 CDC73 MSI2 HECTD4 KCNQ4 ETFA PRP4K PCF11 COX6C B2M SERPINH1 MYO18B FNIP1 MTMR10 P2RX4 STMP1 ALG6 ELK4 CHML MARCHF6 DDX27 MFAP3L IPO8 NNMT YPEL1 NET1 LONRF1 HK1 TSPAN14 CORO6 PAQR4 TET3 KXD1 SREBF2 GON4L RPL22L1 INVS CENPN CREB3L1 KIAA0513 IQGAP2 LXN NR1H2 SLC44A5 ELP2 USP48 PTP4A2 FCHSD2 CNN2 CSNK1D C14orf93 TNRC6B SLC22A23 ZNF251 TEX2 YPEL5 AFG2B ARHGAP22 EPHB4 CBX7 CSNK1E MYO3B UCP3 CARD19 DNAJC11 EMILIN2 SGF29 AAK1 TNFAIP8 KIFBP TPM4 EIF4H CD59 NUDT3 TMEM217 ARHGEF1 ABCB10 PPP3CC PYGM KPNB1 NFYA NCOA5 RNF14 ANAPC15 RAF1 CD2 KPNA1 PDE4DIP MTMR9 PDLIM5 AGPAT2 SCG3 ANKRD33B RGL2 RABGEF1 TP53BP1 PHKB CLSPN CLPX SORCS1 PRKAR2B ZNF317 KMT5A CD99L2 WT1 RCC1 GRPEL1 TCF3 STK31 ABCB11 HOXB2 PIK3R2 ADK HMGN2 RCCD1 SORD ENTHD1 OAZ2 GSPT1 SLC1A5 TMEM161A PIGP LYN RAB5A ZNF101 PPIG UQCRC1 NARF ANGPT1 EXOG KAZALD1 CCND3 TMEM181 MAN1A1 P4HA1 SDCBP TAF9B ZMYM2 DEGS1 HLCS SPATC1L ADIPOR1 GALNT12 METTL26 TMSB10 ZNF69 KANSL1 SZRD1 NBPF15 SNX25 ATAD2 ISOC2 RPL11 MAT2B NUCKS1 DMPK SLC33A1 LDHA HAT1 LIN28B RBIS MTSS1 ANXA2 VPS13C ASB13 MBD4 SH3BGRL3 KCTD20 EVI5 PPP1R15B KCNH2 GATAD2B ASAP3 MAK KDM7A ABCA9 RINT1 MAP3K13 CADM2 RBBP5 DNAH14 CHEK1 CPED1 RHOBTB3 KRCC1 NPAT PSMA4 HDAC5 TUBB1 RNASET2 NCKAP1 KDELR2 HUS1 RTL10 OLFM2 ACAT1 KAT7 PHACTR2 SRSF6 NPAS1 CPQ NDUFA2 CCR9 DCAF5 KIAA0232 PTP4A1 EPC2 ATF6B ROBO3 MRPS28 CIDEA LEPROT PLAGL1 FDFT1 WASL KANSL3 ZNF649 LEO1 GGPS1 PRDX3 CNOT8 NDE1 ECHDC3 CAPN11 DCAF8 EIF1 CERCAM SMAP2 POLR3E ST7 HOXB9 AHCYL2 GNA12 BCLAF1 PPP5C TMEM267 TFDP2 UIMC1 ZBTB17 CAV2 RAP1A MAP3K12 LAMB4 LIN9 UBE2B GGCX TYW1B PPM1F YIF1B TMEM50B KIF13A MAPK13 TMEM14B PHLPP2 OAS2 DNAAF9 TSLIG3C SETD1B AIFM2 TUT4 RBL1 NT5C PAICS VCP AKR1E2 RAB25 TM9SF3 PAIP2 RELN MED28 ACTN4 PGS1 HIRA CYP20A1 VPS13D RERE HEMGN ORC2 NRBF2 UBE2V1 ANAPC5 PRRC2A SERPINB1 ADIPOR2 NLN KDM4A LSS CORO7 OR52D1 SFXN1 LGALS1 CSDE1 FIG4 RRP15 SPMIP2 SETX STK11 GOLGA5 PDLIM7 BCAP29 CREM SERGEF ZCCHC7 RHOF H2BC5 EXO1 LDB3 RNF10 MDM4 ZFYVE28 PISD DDX6 SKIL PKNOX1 FAM3C SLC20A1 OSBPL6 RASGRP2 AFDN ISCU SMYD3 COG3 BBC3 TM2D3 ZNF431 LOXL2 SSU72 TMEM242 OSBPL3 P4HB CNIH2 ZBTB41 RSPH6A GLRA3 SNX22 MARCHF8 SLC30A7 DNAAF10 SIK2 RPL27 ATP8A2 BCL9 HDC TIMM44 CD58 AFF1 EIF4EBP1 TMEM9 MTFR2 ELMO1 THUMPD2 PIK3C2A MIDN LARS1 SLC30A6 LARP4 KCNQ2 SPOP H3-3B RREB1 AADACL4 AP2M1 THAP3 FMC1 KCNA2 HHAT TOP3B ANP32E ATP2A2 HEPACAM2 LPXN ANGPT2 SLC7A14 SERINC5 PRSS16 CLTCL1 HIVEP3 TNIP1 GTSF1 FBXW11 PSMA7 PGLYRP4 MTMR12 C22orf39 HS2ST1 RER1 RBBP9 SOX7 EGLN3 MRPL20 TCERG1 ZSCAN31 GGNBP2 UBAP2L TRIM27 TSPAN18 CAPN2 DNM1L GPR22 ZNF627 SEC14L1 EPC1 ADCY10 NUCLEOLIN PSMC3 COA7 RCC2 ACHE TFPI DNAJC1 ARHGAP6 MAP3K14 ABCC5 ATP6V0B NUDT13 CAPZA2 ZCCHC10 CYCS PRDX1 ATXN2 MPP1 SUB1 FUS CCNG1 SMCHD1 AEN ANKS4B JPT1 CDAN1 C15orf40 ATG7 FECH PRMT2 EZH2 ATF3 SBDS CAVIN2 ALOX12 TXN2 SRSF3 NSL1 RPS6 SLC25A1 SLC44A2 KPNA6 MPI HERPUD1 CENPF ACBD3 ZNF143 POFUT4 PGRMC2 TIMM17A STXBP3 IMMT RNASEL BRWD1 SPHK1 ASXL2 HSPA13 TAL1 FKBP3 NTAQ1 CNIH1 ABO TFB1M PTPRS ENO1 VPS13B ETS2 EMC4 MIER1 VDAC3 EIF4G3 DDRGK1 LYSMD3 NAA11 RBM4B VIRMA ISYNA1 HIBADH OSCP1 F2RL3 GABPB2 TMEM134 MTPAP MDGA1 TAPBP C6orf132 KCTD2 TMEM53 MRPS25 BICRA CENPO ELMOD2 BNIP5 CPNE5 HNRNPL KIF2C SRSF5 SLC4A9 FBXL13 RHCE ZBTB21 LRRC47 GATAD1 PIP5K1B DHRS3 ING5 ZNF558 PPIL2 CFL1 FBXL12 RPS11 TBC1D15 PIK3R3 DOCK8 PCBD2 NDC80 HNMT TOP1 GNL1 MORF4L1 CHD9 MFN2 ARK2N TOR1AIP1 RPS9 DNAJA3 CSRNP1 FHOD1 ZNF280B GADD45A ADARB1 UROD CPNE2 UPF3A ST7L MRPS6 TAF1 GFPT1 ZKSCAN8 FIGLA ADGRV1 MKLN1 NADK RBM8A AGO2 BACH1 HNRNPH1 EDEM3 MED13 DYNC2I1 MARF1 GRIN3B GPBP1L1 SNIP1 MYO1D CYC1 NFE2L1 RNF213 ZNF511 RPL32 DRAM2 GBGT1 THRB TCAF1 NANS ZNRF1 DEPP1 ARG2 ZNF766 VASP SAR1B SPTBN2 RPAP3 NFATC1 RPL34 RAB5B CEP57 F11R UBR3 FGF18 GPRC5B CD164 BSDC1 DYRK1A PLA2G1B MYO7B SLC7A5 CD2AP SNRPB CDC14A PPP1CB CCNL1 UBA1 SCAND1 MRPS10 SLC35H1 ALDOA ARHGAP12 NCAM2 SYPL1 DNAH9 ACIN1 LPAR3 PI4KA SLC4A1 SCAMP2 TES MYNN TCF12 TBC1D5 AGK TNPO1 CEBPD RNF146 PIGM RIF1 ATP5PO PCM1 RPS10 IFNGR2 NECAP2 CDCA7 BTN3A2 RIPK2 MTF2 PHF20L1 RPS3A TXNDC5 CPT2 TTC32 ALDH2 SMIM24 GALNT2 IPO11 MRPL42 BCL6 ARHGAP19 THRA MYLK4 TRIM59 TNFAIP3 POP5 MYRIP NFIX CTSB SLC6A9 CMIP GAB3 CETP ZNF777 SPTBN1 CLGN CUL9 PEX12 SRM PCBP2 STIL DNALI1 PDCD6IP FNDC3B LTV1 VAT1 MOCOS INSR YES1 PPIL1 MTMR3 CDC42EP4 GLO1 SIL1 COX5A COLGALT1 CREG1 NFATC2 RPL31 NPM1 TBCA RBM43 HAPSTR1 TPR VSTM2L EXOSC6 SHCBP1 D2HGDH RPL19 MCM9 SEC24C CENPU ITGAV RNF8 TXNDC8 SAMD11 EIF2S2 TNK2 NPL TLE5 C6orf62 STAM MACF1 MACO1 EVA1B DHX57 POU2F1 VBP1 ZFP36 RBX1 ACSS2 ERCC6 VPS26C C5orf24 FRYL ISL2 FCSK CS QTMAN EIF2AK1 WAC BLVRB BTN2A1 MKRN1 HSBP1 KDM3B COLGALT2 EIF3K RNF217 SPTAN1 YJU2B B3GNT3 INPP5D UBE2K PCK2 XBP1 SLC20A2 CELF1 NDUFAF3 FAM76A MKRN2 ESCO1 HKDC1 CC2D1B ANK1 TXNDC9 TBL2 DTNBP1 ANP32A FAM234A CDC34 RHOBTB1 TMEM18 NUP205 BBS2 FAF1 EPOR ERBB3 CCT7 YBX1 PJA2 STAT5A USP10 POLR2D SS18 SPEN AKR1C3 TAF8 IGF2R HSDL2 RAB32 UBTF MPC1 SPACDR AHDC1 THAP5 SYVN1 GRK6 CCNT1 QSOX1 MRPL38 KIF14 ROR2 PPARD TMEM11 SCAND3 H2AZ2 PSMB6 GDPD1 CBX5 NDUFV2 SOCS1 STK10 KLHDC7A S100A11 AGPAT3 SLC38A9 MKNK1 CACNB4 EFCC1 EFHC2 CLIC4 ZC3HAV1 UBALD2 CRTC3 NCOA2 MRRF TCEA3 ZNF628 CACYBP RAB14 APC RAC3 CDON SRRT HIVEP1 ARMH3 ANKRD27 REV1 DIDO1 GDE1 IL18RAP UQCRFS1 PRELID3A AHCYL1 TDG PLD1 MAPRE3 IRF2 EED ZNF16 ZDHHC5 ALS2 TATDN3 TAF13 CIC ST6GALNAC1 GATA2 FERMT3 RIPPLY3 PSEN2 TARS1 SELPLG MAPK6 STXBP2 RBM19 BATF3 IRS1 SMIM29 ZNF79 ABHD3 CASC3 CSPG4 PHTF2 PTAFR MPZL3 HGSNAT MICB FBXW2 RPL7L1 ZFPM2 TFRC UBE2V2 RABGAP1 DYNLT1 SLC38A2 ZBTB40 PDXK CRPPA TBX1 DGCR8 EIF1B RAB27A LINGO1 NT5C3A GET1 MAP3K4 KATNBL1 RNF7 C1QTNF5 RAD18 YIF1A MYLIP RABGAP1L UQCR11 KLC2 COG6 DDI2 ANK3 RNF2 CLEC11A PPP4R2 PRR7 PPP2R5A VCL LRFN1 BICRAL ZBTB2 DNAJC16 CHTF8 C1orf116 MCL1 DRC9 FLVCR1 MPC2 SSH1 IVNS1ABP GOLPH3 TRIO CDC42EP2 HYOU1 POLR3H NSMCE2 RHOH NMI DGCR2 SORT1 ITPK1 TPD52L2 PALM3 TRMO RIPK1 GNB1 TRIB3 RPS27 FHL3 PPIB KMT2E PLSCR1 PDS5A MANBAL HAPLN2 PPP1R10 CDYL TLE3 RPS15A ABITRAM TXNDC2 PSMA3 PFKL RHD HNRNPM FTL MCPH1 TRIM8 BRD2 FOSL1 LRRN3 LBR TMEM200B ZNF77 FAM222B CRK EZH1 RSAD2 LONP2 INTS7 BTD ELOVL3 SZT2 SARS1 SPRED1 CMTM3 VMP1 RGS20 CDC42SE2 DOT1L ACSM1 GNB1L YWHAE ZNF823 DOLPP1 WASF2 SYTL3 NDUFS8 COMT ORAI2 CNIH4 HS3ST4 BTRC NUFIP2 PHLDB1 FBH1 MRPL54 SLC30A1 DNAAF5 HYAL2 PPP6R3 IFNAR1 TSPAN12 FLYWCH2 THOP1 GIPR CLASP1 TNIK ZNF385A RABIF RUNX2 MORN1 MFAP1 CRKL TUSC3 PCTP NACA TUBA1C SNX9 TAS2R41 SERPINB9 POGK TBATA CHD2 APOBEC3G BCAT2 ENPP3 SPRYD7 CCDC85B QPRT PCGF2 BMP2K LIG3 NRF1 SMARCD3 AGBL3 CYP3A5 MRPS18A RNF114 EPAS1 NRDC WDR26 GLUL TLR5 GBX2 SMG9 SSR1 CBS OSBPL8
Column: pone.0193126.s001.xlsx-NF90_NF110_intron-Nearest_Ensembl

Genes (1716): TIMM44 ZNF317 KDM4A CREBBP TP53BP2 ARG2 EXOG PFKFB3 DYNC2I1 ADGRV1 JPT1 NOD1 TRIM54 NCOA2 SREBF2 RUNX2 GNL1 RAB32 CIC MAPKBP1 RNF10 SCD SRM IGF2R RIPK1 SORT1 ALDH4A1 UNC119B SRSF10 GPC5 GPBP1L1 GATAD2A EIF1 ITSN1 ANK1 MTF2 BTN3A2 RMC1 XKR8 MYRIP PRIMPOL NCOA4 PSMB4 MRPL42 TSTD3P ACTB NPAS4 ASIC2 YTHDF2 DNAJB2 KANSL1 GMCL1 ZNF777 RNF7 KDM3B HSPA9 DNAH14 THRA ANP32E PPP1R10 TES VBP1 IPCEF1 SYPL1 SH3GL1 HDAC1 TUT4 ATF3 PRR7 EVA1B BNIP3L YWHAE PRRC2A FHOD1 LYN SZT2 SLC38A9 SERPINB1 VSTM2L ACHE XPO6 MPZL1 D2HGDH GOLPH3 CCAR2 EFHC2 GOLGA5 TBXAS1 ZNF274 H4C9 ECHDC3 DPY19L4 ZDHHC13 SETX EEF2K PLA2G1B ZC3H4 CANX DNAH9 MNMIP1 MXD1 SSH1 RTN2 QSOX1 BPGM NLN EEF1AKMT1 TFPI DPYS SCAND1 ADARB1 ZNF766 NDUFAF3 RBX1 FCSK ZNF251 ACYP2 ZNF442 MCCD1 VCL ALS2 PSMD11 SELENOP PRR14 NHSL3 NT5DC1 WDR70 CIAO1 AGO2 PALM3 TMEM200B WASF2 GRHPR SLC35H1 AEN TLK1 MFN2 SMG9 SNX22 NT5C3A BCL9 HNMT USP10 THAP5 CHCHD3 AP4S1 ACTR1B GOLGA1 SFXN1 ACAT1 EIF4H SNIP1 PCIF1 PABPC1 USO1 AGBL3 PDAP1 HNRNPM PAQR4 CSDE1 APC ZNF564 GATA2 MAN1A1 HNRNPF PDCD2L MTMR10 RPS10 UQCRH REV3L RSAD2 MED13 STAT2 SCAND3 SCAF8 GNB1 SUB1 MPC1 SLC2A3 TUSC3 MRPS6 AHCYL2 QTMAN GET1 PSMC3 GGA3 ASAH1 DCAF5 BRWD1 NUP205 XPO7 FBXL12 VAT1 CASP9 TRAPPC10 ERAP1 PPIA MGAT1 RNASEL SPACDR FAAP20 MRPS14 SHCBP1 RAF1 ZMYM1 SERTAD1 TXNDC8 PPP1R14D PLAGL1 KANSL2 PNMA8B THAP3 MRPL20 RPS11 LOXL2 ANO10 TPR IFNGR2 PIP5K1B ENOSF1 PKNOX1 ACTG1 BUB1B VPS13C HMGN2 TEX2 CLEC11A ZNF143 RELN OAZ2 LSM4 TNFAIP8 PPM1H PIK3R3 PPIAL4D RPL22L1 BHLHA15 FBH1 PPP1R15B ZBTB6 GLRA3 HSPA13 ERBB3 KIF2C TUBB1 JARID2 VASP DOT1L GFI1 RHOBTB1 HJV UBE2B DNAAF10 NSMCE2 C14orf93 TRIM24 MORF4L1 TSC22D4 EEF1G GOSR2 PTPRS RNF149 IRS1 ANGPT1 NFIX FECH OPN3 HERPUD1 DEGS1 RINT1 SCYL1 AGPAT2 MIDN PPIL2 NUFIP2 THOP1 PARP1 RAB25 INPP5D NQO2 LAMTOR4 PDXK PDE4DIP TLR5 AFDN CD58 COPZ1 SEMA4C CD55 MRPL54 HAPLN2 PLD1 NIPAL3 CPNE5 ERCC6 SFMBT2 APPL2 PCDH1 LTBP4 NDE1 KIAA0232 MTMR12 BLVRB KHDC4 CPLANE2 TXNDC9 TRIO EPAS1 ADCY10 NUCLEOLIN TXNDC12 CRKL CPQ PCM1 ITSN2 DRAM2 ELF2 PCBD2 LUZP1 EEF1A1 TTC23L PIGP DBP KPNA1 CCNF MASP2 ARK2N LIMD2 SRBD1 ENO1 TCF12 FNIP1 PSMA4 VPS26C SGTA ACIN1 CAPRIN1 STAM2 RAI14 LEO1 PRDX1 GFPT1 TFRC RNF8 CEP20 ZMYM2 EIF1B ASAP3 RGS20 TLE3 IMMP2L INTS7 PAICS CORO6 AMN1 FDFT1 DRAXIN CEP68 C6orf62 TET3 ACSF3 METTL26 VPS13B CLUL1 SRRT GPRC5B ZFYVE16 HEPACAM2 PTP4A2 COG6 SAMD11 ZNF280B MEF2B SNRNP48 ISYNA1 ZNF276 LBR KLHDC7A AHCYL1 LONRF1 ZSCAN25 LSS SSBP3 PEX7 HEXIM2 LRFN1 ARHGAP12 PRMT3 EVI5 FIGLA WT1 LYSMD3 CEP192 XBP1 ADIPOR1 CREB1 KCNA2 TRPS1 TMEM9 PGBD2 TMEM217 ROR2 NCOR2 RAB1B FAM234A EPB41 OSGIN1 SLC38A2 GRK6 YWHAQ HYOU1 GCN1 UBTF NPM1 ESCO1 CSTPP1 FNDC3B TMEM131 SPEN EMC4 HEXD PRC1 RPL31 KDELR2 GALK2 ZNF616 EIF2AK1 MOCOS CDK6 RCCD1 BBC3 UBAP2L VAPA NPAT SPTAN1 GRHL3 CYCS RTN4 CENPU ANP32A TBC1D5 EED ACAP3 DGCR2 CDC34 NDUFV2 PIGM TMEM14B MED17 SLC20A2 ATP8A2 DDRGK1 CABCOCO1 LUC7L2 ZNF823 CCDC85B YIF1A C22orf39 SGF29 LHX6 ZNF385A NT5C BTG2 MAP3K14 RPL34 RAC1 PNRC1 MYO3B RBM20 KCNQ4 ARPC1B ZCCHC7 CPT2 SAR1B DPEP2 RRP15 ATF1 MAP3K12 MCL1 HMGXB4 RANBP9 EPHB4 LATS1 SMIM29 KIAA0319L DBT CNIH1 KGD4 TRRAP ARL14EP CSRNP1 SNRNP200 TTC32 ATP2B4 COL4A5 SULT2B1 CNOT8 DMPK STAU2 ABHD5 CNST CNIH4 CFAP276 SH2D3C CORO7 RPS27 SRSF3 AVL9 NCR3LG1 HDAC5 ABCB8 AADACL2 CLSPN ETS2 CYP3A5 TALDO1 DNAAF5 DALRD3 SHROOM1 SEM1 KIF13A STK35 RAD17 GLUL ADIG TDG EZH1 TOR1AIP1 PIP4K2A BMPR1B CSPG4 CCR9 CC2D2B AP2A1 PSMD14 MAPRE3 GTSF1 DRC9 PDCD6IP SMIM13 GNB1L COX5A RBIS RNF216 ECE1 HSF5 CD53 C12orf57 EIF4EBP1 SLC30A6 ID3 IQSEC1 GBX2 HDC ISCU KLHL21 P2RY11 HINT2 RASGEF1A FKBP5 PSMB6 HRC SRSF4 MCM6 KPNB1 ZBTB17 ALG6 PRSS16 RAP1GAP RBM43 ZNF627 IQGAP1 RIPOR1 NFYA TNK2 CEP85 DNLZ JMJD1C CYP20A1 ASB13 TANK TMEM53 CYC1 CRK HIVEP3 SLC1A5 PHIP CHRAC1 TRA2A ATXN2 ANXA2 CD59 LDB3 UCP3 LRRC4B BNIP5 STAM ZMYND11 MYL6 NSD1 LIN9 SCAMP2 RPL41 COL23A1 DOCK8 C15orf40 CCNT1 TMCO2 SLC29A1 PSMD12 DCAF8 HAPSTR1 HTRA3 TUT1 NANS CCT5 PKHD1L1 OTUB1 PFKL SAMSN1 PRELID3A RPAP3 NAA16 AGK DNAAF3 SLC22A23 SLC30A7 RBM8A LARS1 H2AX IL33R TEX14 PTAFR ATG9B EXOSC2 NIBAN1 AP2M1 RNF114 CRPPA SLC2A1 RPS3A CAPZA2 ST3GAL2 CLPX TIMM17A PPIL1 SDCCAG8 GUK1 FCHO1 KATNBL1 TAOK3 ZNF101 MICB HP1BP3 SPMIP2 TOP1 ZNF16 SPTBN2 DDI2 EPRS1 EMILIN2 CFH SIRT1 RBL1 CENPS-CORT BPHL CNN2 PHLDB1 LHPP STXBP3 NUB1 BCLAF1 LAMB4 PDLIM7 MTMR3 CPOX AKAP8L ARMH3 ELOA SNX9 ARID3B RPL27 RNF4 GABPB2 RARG ROCK2 SPATC1L PHACTR2 GSG1L CHD9 ADIPOR2 CR1 RIPPLY3 C6orf132 ZBTB40 TTL STIL RSPH6A SLC6A9 KEAP1 NUDT8 PRAM1 PPP1CB RPL27A MTMR9 NPL H2AZ2 DNAJC16 RHBDL2 QSER1 SETD5 RIF1 HMGCL RAP1A ABCC5 ABO CAND2 TBL2 CPNE2 ROBO3 DNAJC1 MED18 KCNQ2 PRMT2 ST8SIA6 SLC44A5 MYDGF CCDC22 ZFAND3 TNPO1 TNRC6B ACTR2 PAIP2 CASP6 PDLIM5 MPI SEC24C TSPAN14 MOB1B SLC3A2 B3GALNT2 PISD LAPTM4B ALDOA ZCCHC10 SCG3 TRIP4 GNA12 RBBP9 CMBL RER1 PGRMC2 USP33 TXNDC5 JUP NDUFS8 AASDH CMTM3 TMEM18 TMC6 LRRC47 CHEK1 SRSF11 RHOH MAPK14 FLNC RABGEF1 NTAN1 CREG1 OSBPL9 TMEM50B TEX10 GGNBP2 CAP1 PHF20L1 SORD MRPS25 MEIG1 CACYBP LRP2BP PSMA7 SLC25A1 SCYL3 SHF CELF1 UQCRC1 UQCRFS1 ORAI2 CYBRD1 PDE4A CD99L2 CHD1L CSNK1E KIAA1958 WDR64 ADK CDCA7 SLC4A9 SKIL ZNF431 HS2ST1 GGCX MACF1 PRDX3 SERTAD2 EXOC6B SLC25A37 HYAL2 MED28 LPXN TSLIG3C UBE2K SS18 TADA1 RAB27A PPM1D LRRN3 RTN3 VMP1 RREB1 HNRNPA2B1 FMC1 COMT RAB14 MPG PIP5K1C PSAP SPC25 RASGRP2 ZNF587 HAGH KIF14 CSNK1D RPS15A RPS13 TMEM192 PFN1 BCOR DHX35 YPEL1 FCHSD2 FAM3C CIDEA MORN1 GMPR MYLIP S100A11 EGR1 OMA1 AFG2B MPZL3 MFAP3L SLC7A5 BCAT2 KLC2 PRP4K ARPC5 COG7 DOLPP1 BCAP29 CMIP CDON TARDBP MTHFD2 AP3S2 ATP5PO RPL19 MTFR1 BSDC1 RHOF CLDN5 PDCL PLSCR1 ELMOD2 ST7L SRSF5 SPOP TP53BP1 CRTC3 ATAD2 ELL CNOT12 ZNF335 ORC1 PFN3 KDELR1 RPL7L1 PPARD RPS24 DNAJB6 RNASET2 GALNT12 ZBTB2 MRRF RSRP1 BTRC PUM2 MFAP1 KAZN ARVCF MANBAL C5orf24 POLR2D ELP2 IMPDH2 ZFPM2 SBDS PCGF2 ZNRF1 SDF4 UBE2A YIF1B CBFB FURIN WAC CAVIN2 ZNF367 PTS RNF2 ASXL2 CAPN2 ETFA ZSCAN31 ZNF611 SCAF1 CHST11 CCDC34 QPRT CPSF4L FOSL1 CETP POGK LIN28B KCTD2 CAPZA1 MCM9 RHOBTB3 DENND4A RUNX1 RNF14 PYM1 ELP6 OSBPL3 ESYT1 STK10 ELMO1 MDM4 P2RX4 ZNF443 RNF213 TSPAN7 SNAP29 KIF9 CLK4 MAPK13 POMK ST6GAL1 UFD1 AAK1 MDGA1 DTNBP1 SQSTM1 PPIB LMNB1 ANK3 TARS1 COX6C EGLN3 CENPN RAB5A CEBPD BRD2 CAV2 SLC7A14 ELK4 ABCB11 MAP3K20 LTV1 AGPAT4 INVS CBX5 STK31 EFCC1 GPR22 NFE2L1 KCNS1 SCARF2 B3GNT3 BTD EIF3E TCF3 PPP4R2 ANGEL1 ALOX5 GON4L RRP8 MRPS10 TAPBP CDC42BPA TAF9B DIDO1 TNFSF4 AGPAT3 NRCAM YBEY NACA NDUFB5 HIVEP1 TOP3B POU2F1 PLAAT2 TRIT1 MRPL38 OLFM2 MED15 OR52D1 SCGN GADD45A DDX27 CLGN SELPLG ING3 MKRN1 KMT5A ITM2B UAP1 SERPINH1 TTC33 LOC100533997 HOXB9 NCAPH CCDC28B CCND3 ABCA9 MYLK4 ADGRF3 CAPN11 TSHZ2 BTN2A1 MAPKAP1 STX12 TMEM244 SMCHD1 SEC22B PHTF2 HERC3 CDC16 USP48 GDE1 RBM4B MTHFR SYTL3 UBE3A BCL6 ATXN7L2 TAS2R41 CUL9 SEC14L1 COX6A1 BICRAL KMT2E ATF7IP2 SMARCD3 ANAPC5 CCNG1 NNMT TPX2 SZRD1 MAK FBXL13 HMG20B MRPS27 LIG3 SH3GL3 FAM117A RNH1 KANSL3 SERGEF VSIG10L TUBA1C ZNF511 SIL1 TAF11 GYPC FTL ORAI3 MND1 ERV3-1 UIMC1 TRA2B PARVB ABI1 ZNF862 LRP8 HSBP1 ORC2 C1orf216 HIRA CAST ZNF678 SLC35A1 RPL39 NRDC RPS9 SPHK1 MPC2 TATDN3 ZFP36 HECTD4 NFX1 CTSB PDLIM2 PTPN18 ZFTA MYO1D ZP3 SFPQ MTPAP SGSM3 MAB21L2 CHTF8 CNIH3 KCNMB3 TPK1 MKNK1 C1QTNF5 PYGL CEBPE RABGAP1 EXOSC6 GAB3 ITGAV OSBPL8 SYVN1 EIF4G3 GAPVD1 RHBDF1 LPAR3 HHAT LYL1 ITPK1 REX1BD NMI CS NFATC1 SSR1 VGLL4 TENT5C PCK2 CEBPB HKDC1 NAA11 CDAN1 HNRNPH1 RBM26 UQCR11 RPL18A POMGNT2 COLGALT2 ELOVL3 DYRK1A CDC42SE2 TNIK SETD1B ATG7 PTCH2 IPO8 NBPF15 RERE MACO1 CDCP1 DEDD2 MPP1 TLE5 HIBADH RNF217 COG3 ABHD3 FUS UBE2V1 POLD4 RIPK2 TRIM59 AKR1A1 POLI KAT6B EGFL7 ZNF628 CBX4 GATAD2B STRIP1 GOSR1 CEP57 NEU1 NRF1 ZNF775 FERMT3 PEX12 RABIF GBGT1 DOK4 REEP5 THUMPD2 TMED5 WDR26 COA7 KCTD20 RNF146 TBC1D15 ABITRAM GRIN3B REV1 DGCR8 COLGALT1 PPM1F ST3GAL1 IQGAP2 CNIH2 STK11 CTNNB1 PHKB TXNDC2 MYNN KLHDC10 NR1H2 FHL3 ST6GALNAC1 P4HA1 MBD4 C11orf24 OAS2 MMS22L CUX1 ARHGAP22 SCMH1 SPMAP2L NHP2 SGMS1 LXN STAT5A SPG11 ZDHHC5 SMAP2 CORO1C P3H3 TMPPE SUMF1 RGL2 HOXB2 CLIP1 ABCD3 TPD52L2 CCDC106 MAP3K13 RPS6KC1 NARF EPOR ANKRD33B CERCAM CDC42EP2 ANKS4B YJU2B IRF2 ENTHD1 C1orf159 ZNF69 YWHAB TFDP2 CPED1 OSBPL6 NTAQ1 BMP2K UBR5 LGALS1 NDUFV3 GOLGA3 TMEM242 SPRYD7 HNRNPL UBR3 KHDRBS1 HSP90AB1 ZKSCAN8 ATP2A2 FCRLB TRIB3 CHD2 CD37 UBE2V2 BSG SERINC3 CCT7 FAM241B ARHGEF1 MAPK6 DPF2 STXBP2 YPEL5 PDXDC1 FLYWCH2 TSPAN12 NME2 PRR13 CDYL TMEM134 ALDH2 UROD ACBD3 RAC3 PSMA1 DCTN2 ERMN AARS1 NDUFA2 TMEM209 OSCP1 POLR3E KIAA0513 RNF24 CLASP1 AKR1C3 GTPBP1 MSI2 ETF1 SDR39U1 RAD18 ASF1A CDK1 CDC73 SERINC5 UBE2D2 CENPF MIER1 CDC42EP4 IL18RAP EPS15 PANX1 RTL10 WDR41 TCERG1 IVNS1ABP VCP HGSNAT ZBTB41 CBX7 ZNF79 IMMT ICAM5 FBXW2 PDS5A MYO7A ZNF649 ARHGAP19 HK1 MYL4 VIRMA ZBTB21 UBALD2 HEMGN NCKAP1 WASL YBX1 EXO1 TSPAN18 NCAM2 SELENOT PPIG SOCS1 GALNT2 LNPK PHLPP2 CREM DLD TNIP1 GRPEL1 PPFIA3 B2M CDC42 ALOX12 RSU1 SCGB3A1 PBLD TYW1B CBS PSMA3 SIK2 CLIC4 PPP1R15A SOX7 TOR1AIP2 CREB3L1 LEPROT NFATC2 CALCOCO2 FGF18 ARHGAP6 NPRL3 TMEM267 CACNB4 MR1 ATP6V0B SPTBN1 TRAPPC9 ATP6V1H NET1 MAPK1 HSDL2 EDEM3 C2 NUCKS1 TMEM92 MFSD2B CEP350 RCC1 POP5 MTFR2 GGPS1 UBA1 ZNF558 IPO11 AHDC1 GIPR METTL5 CC2D1B CCDC91 DDX39A PIK3C2A NUDT1 EIF3K MCPH1 CD2 SNRPB DHRS3 ENSA DAPP1 OR51B5 NSL1 HUS1 RBM39 TAF1C TBCA NRBF2 MAP3K4 BATF3 KXD1 E2F3 ZNF253 MKLN1 TAL1 ING5 CFL1 FAM8A1 GDPD1 DNAJA3 APOBEC3G TPM4 PAFAH1B1 FIG4 ACTN4 FZR1 TBC1D14 IFNAR1 GATAD1 RCC2 PYGM ARHGEF37 NDC80 SLC4A1 PTP4A1 LINGO1 COXFA4L2 MYO7B ZSCAN20 RPS6 PKIG MRPS28 UQCC1 PGS1 ACSM1 LONP1 DNAAF9 TAF13 ANGPT2 TUBA1B ZCCHC8 HLCS DHX9 INO80 HSP90AA1 CDC14A DCXR SERPIND1 ME2 C1orf116 SDCBP PARL DDX6 GSPT1 PCF11 AFF1 NR3C1 PRMT1 HINT1 TMSB10 BBS2 PEX6 CARD19 FRYL HBP1 FLVCR1 TNFAIP3 FKBP3 TPGS1 KLK15 SMIM24 NFIB CCAR1 RBM19 ABCB10 NPAS1 STXBP5 TAF8 CADM2 DHX57 CD2AP ZFYVE28 BICRA EIF3D GALT DDX21 KIF17 CD164 TMED1 TCAF1 LRRC8E KAT7 LARGE2 F11R OOSP1 VAC14 CHST3 COX4I2 RDX TRAF4 EIF2S2 VWDE LRGUK VDAC3 GUCA1A PTPA RBBP5 PRDM11 ISOC2 RHD NCOA5 DNM1L AIFM2 TRMO FYB1 TM9SF3 SLC25A36 MKRN2 H2BC5 NUDT3 ENPP3 MAT2B PRKAR2B THNSL1 LARP4 DERL1 KCNH2 ZMYM6 THRB ZFPM1 FBXW11 FAF1 SMYD3 RAB5B DNALI1 SLC6A8 KRCC1 AKAP19 RABGAP1L SRSF6 SLC30A1 DNAJB11 SPR UPF3A DNAJC11 TAF1 TMEM11 GLO1 ZC3HAV1 VPS13D SCN10A KPNA6 EIF4A1 DYNLRB1 COMTD1 EPC2 POFUT4 SHLD1 FLNA NAMPT ZNF837 NECAP2 EZH2 SLC44A2 TRPM4 CDHR2 SERPINB9 HAT1 BACH1 SH3BGRL3 PJA2 ISL2 ANKRD11 RIPOR3 MIIP UBXN4 TBATA GTF2A1L ASAH2 F2RL3 MYO18B KDM7A ACSS2 MTSS1 INSR SLC33A1 HK2 NASP TPTEP2-CSNK1E KRT8 EPC1 DYNLT1 TRIM27 TRIM8 JAK1 HS3ST4 AADACL4 YOD1 P4HB CR1L U2AF1 PPP2R5A PPP4R1 SNX25 PPP5C SLC20A1 KAZALD1 TFB1M ANKRD27 ZDHHC8 SORCS1 TRIM4 PRPF19 PSEN2 ELAC1 PI4KA MRPS18A CHML KPNA5 SOD1 LONP2 DHX30 RPL11 CLTCL1 SMTN REEP3 CENPO PCTP TCEA3 NADK KIFBP DEPP1 YAE1 FAM76A PLN XRCC5 CCNL1 PPP3CC CLPTM1 TBX1 SREBF1 PIK3R2 EDEM1 RHCE H3-3B TMEM161A LDHA TM2D3 AKR1E2 FAM222B NRXN2 STMP1 ZNF77 SSU72 TMEM181 ANAPC15 METTL22 TXN2 PGLYRP4 LY6G5C OGDH PPP6R3 RHAG ATF6B YES1 MCF2L2 PIN1 POLR3H SPRED1 NUDT13 PCBP2 RPL32
Column: pone.0193126.s001.xlsx-NF90_NF110_intron-Gene_Name

Paper: PMC5873942 (part 3 of 4)
